Paper: PMC10264249 (part 3 of 3)
Gene lists read by software from the paper's tables and supplementary files (Rummagene). Names were converted to human gene symbols, whatever the organism studied; row order is not kept.

Column: 41587_2022_1551_MOESM3_ESM.xlsx-Table_S6-Unnamed_4
Caption: Strand-seq library preparation could represent a readout to allow functional characterization of SVs (Fig. **1**)  Supplementary Tables 1–17
Genes (22): MYB, FOXO3, ARID1B, TBXT, PRDM1, LIN28B, RFX6, HEY2, L3MBTL3, PLAGL1, ZBTB2, BCLAF1, POU3F2, HIVEP2, NR2E1, BACH2, TCF21, ZBTB24, ZNF292, HSF2, PRDM13, ESR1

Column: 41587_2022_1551_MOESM3_ESM.xlsx-Table_S7-Table_S7_Gene_sets_used_in_expression_analyses_to_verify_TF_target_gene_and_pathway_activities
Caption: Strand-seq library preparation could represent a readout to allow functional characterization of SVs (Fig. **1**)  Supplementary Tables 1–17
Genes (918): COQ10A, PSMG1, IL12RB2, SIGLEC10, TNFRSF21, PAPSS2, B4GALT1, SPOCK1, PRPF19, LFNG, MYO9B, IRF8, RAB27A, CA2, PREB, PTK2B, ANTXR1, GPR65, NUF2, SMAP1, CDC42EP3, POU2F2, LRRC3B, TLR4, SH3RF1, SYS1, PFKL, LPAR1, ETNK1, PHF21A, CCND3, MEF2D, DNAJC21, VAC14, CCM2, FST, DGKG, TNFRSF12A, IGFBP3, ANXA2, IFT52, TP53BP2, PPP1R12A, GMDS, DAPK2, DYNLT2B, HPCAL1, DTYMK, RBMS1, CXCR4, SH2D2A, STAT3, IFT122, GSTM5, RIMS3, OPLAH, OLA1, CYTIP, S100A4, EHD4, MEFV, BRI3BP, ETV6, STEAP3, HIC2, EXOSC6, FBXO3, C5AR1, PRKCD, TULP4, ITPR1, ANKS1A, CSTB, PLIN2, BLM, SMYD3, EPRS1, LIPT1, PTGS1, APBB1IP, DENND4C, TSPAN14, LACTB, DHRS9, SLC37A1, FKBPL, ZNF777, IDH1, SCG2, PDCD4, RASGRP2, ALKBH3, PHACTR4, COQ9, NDUFAF3, SULF2, TMPO, BNIP3, CD86, ST3GAL3, VAV3, CDCA7, CCDC34, CD9, TRIM33, MITF, REPS2, KPNA4, RHBDF2, GLDC, IL23A, RCAN1, ITGAV, EBNA1BP2, ZFYVE26, GFOD1, MYO1E, CPAP, DNAJC19, LY86, CDK5R1, LGALS1, CLCC1, CDKN1A, P2RX4, RAB31, NDRG1, ABI2, RFC3, ASRGL1, FOXO1, IFNGR2, CKS2, WDR26, LRRC39, IFI16, RCN3, SLPI, MINPP1, LPL, TAX1BP1, LYPD6B, RNLS, ZHX3, EZH2, FAM107B, TAP2, ERCC6L, TRAP1, C17orf67, ZNF213, GPR18, NIPAL3, CAPRIN1, MDK, CAMP, JUN, CREG1, GCLM, CR1L, TMEM107, DACH1, MTSS1, NCAM2, ADORA3, TCIRG1, FGFRL1, STK17B, NUMB, RUSC1, PABIR1, SSH2, LYST, PRKCB, TRMT112, DUT, EIF2S2, PTPRC, CDC42EP4, MPP1, SAMSN1, ZMIZ1, FBXO43, IMPDH1, MYC, GPX1, PLEK, VGLL4, IFNAR1, FABP4, TM4SF19, XPO6, RNF149, PHF7, SMC3, RBM38, TSHZ3, ANKRD55, NFKBIZ, ABHD2, AHCY, IQGAP2, CCDC14, CDCA7L, CITED2, FGD4, ACYP1, DIP2B, PLEKHB2, CD300A, NINJ1, IP6K2, NT5DC2, PRPS1, PPM1E, HIVEP1, FAM110B, ZC3H12A, ZNF239, CASK, ALAS1, SERTAD1, ZDHHC14, MDC1, ADAMTS9, RTN4R, PLP2, FILIP1L, FBXW11, FLRT2, TROAP, MRPL44, MYCBP2, DUSP4, LHFPL2, PYROXD2, BID, PLEKHO2, ALDH1A2, SCLT1, AKIRIN2, ADCY7, INPP5D, SQSTM1, DEPDC1B, OSBPL8, TDRD7, SWAP70, SIL1, ACAD9, DYNC2LI1, CD109, ITGAL, COQ2, BICD1, DPYSL2, SNAPC3, VPS11, GM2A, SETD4, SIRPA, MYCBP, PIGK, OSBP2, TASL, TRPM2, TRIB2, RYBP, SH3TC1, POLR1E, VIM, NOTCH1, TBC1D9B, TM2D3, SDCBP, RIT1, NECAP1, SNX10, MERTK, KHDRBS3, BASP1, ABCA13, TASP1, SMAD3, TEC, ERMP1, CENPF, ANTXR2, UCK2, BUB1B, CDK5RAP2, SNX16, KIF20B, BCL2, NT5C3A, NGLY1, SSH1, DLGAP5, PRKCQ, MSI2, IL13RA1, MRPS27, DHRS3, RUSC2, GLIPR2, MRPS6, FOSB, SERPINB2, CLINT1, AKAP7, DCK, NT5E, PCSK6, CD53, WIPI1, ARPC2, FIGNL1, SAE1, DUSP5, PEX10, MB, FAM76B, INTS12, GLRX, MIDN, DOCK10, TMX4, SNRPF, RAC2, SPOCD1, S1PR3, FXYD5, ADK, OSTM1, E2F3, CBLB, PATL1, STRBP, SETBP1, ARHGAP20, NUP35, GSR, BANK1, EMP1, MNX1, MEIS2, RAB11FIP1, CACNA2D3, PARVG, EIF1AX, SEMA4D, RHOH, ASH2L, ADORA2A, TK1, TNFRSF1B, SERPINI2, CYTH4, KCNJ2, ADAMTSL4, PTGDS, PSEN2, GPD1L, HP, HK1, CDH23, AK1, SMARCA2, ACOX2, IL1R1, MCM6, IL4R, TTLL5, CCL4, LPGAT1, DPYD, TBC1D2, WDR48, VAMP3, PRNP, CTSC, ABCG1, IFT88, MRPL48, PALLD, RAD54B, THBD, FLOT1, ACSL1, SLC38A2, CABLES1, EBF3, IL21R, TCF7L2, OSTF1, ACOX1, FGR, DHRS11, PLA2G15, ESD, BTG3, PECAM1, C4orf46, SASH1, IRAK1BP1, IPCEF1, DAG1, H4C1, HBP1, MSRA, PIN4, DOCK11, NIBAN2, ZFP36L1, UBE2F, RUNX1, LTA4H, PTPRE, TNS3, IRX3, PSAP, ANKRD26, TBC1D4, VOPP1, HEXB, GPR160, VAMP8, SSX2IP, CENPC, ARHGAP15, THOC5, LDHD, SPIRE1, AK3, ACVR1B, RTKN2, NIT2, LBR, SLC20A2, CDKN3, NACC2, SKP1, DOCK5, DAAM1, FTH1, NLN, NUCB2, FAM174A, GATA2, ARHGAP24, YIF1B, NXT1, SESN3, DSTYK, VAV1, TBC1D23, ST3GAL1, C7orf25, ATP6V0D1, MAPK3, CBR4, EMP3, COMMD9, FAM117A, SEMA3A, OXSM, PLAUR, OSM, TEX2, FMNL2, POR, MSH6, ELMO1, ACOT9, HNRNPU, PEX19, EMILIN2, IPO11, NEK2, TRPV2, PLEKHA2, TMEM97, USP47, CD163, BLVRB, FRAT2, HLX, PIGV, IL1A, USP54, CDCA4, MPO, APAF1, HES6, IGFBP7, CDC14A, CCNB2, ACOT7, PPARGC1A, DDAH1, FNDC3B, GLIPR1, BCL2L12, MAP1LC3B, POLR2I, MANBA, GPR88, GFI1, GALNT2, CEP76, HIVEP2, IMPA2, HLTF, MPZL1, ATP8B4, TRIB1, PRSS12, NAV3, KCMF1, CLIP4, STBD1, NUP214, UVRAG, H2AC21, ST3GAL4, JAZF1, FLNA, ST3GAL2, ACBD6, LRP1, KLF6, SLC25A26, RASSF4, PIM1, SIX1, RND3, STK39, ZNF395, IFT57, NCALD, CDC50A, AK2, FNBP1, MGAT4A, GALC, LGMN, MAF, S100A10, TRIM27, CHMP2B, HSPB1, HNF4G, CD36, MACROH2A1, LPAR6, NAV1, LRIG1, FLT3, GPR180, ISM1, NEIL3, SPRED1, HACL1, MSRB3, NUB1, ANKRD28, PTPRN2, TBL1X, FKBP5, THBS1, TAF9B, ZYX, DUSP1, LCP1, BMX, OLIG2, LGI2, WEE1, IER3, MRPL45, MANF, MAN2A2, KCND2, ITGB5, TLE3, VWF, IL10RA, PTPRG, DNAJB12, PSTPIP2, ANKRD33, FAM20C, HCK, MMACHC, SORL1, GNAI2, SIX4, ALOX5AP, OVOL2, MALT1, PACSIN2, CCND1, ODC1, RIN3, FASTKD4, ZNF438, PRMT6, DHDDS, IL17RA, SORT1, NAMPT, CD84, DMXL2, SLC26A11, GTSF1, PRPS1L1, SLA, RRAGC, ZSWIM6, GAS2L3, MBP, RASSF2, ARID2, MFSD6, BCAP31, CHST13, HYLS1, EID1, ATP6V1C1, ECT2, SPOPL, DUSP6, TBXAS1, USP9X, UPB1, ZNF22, RSU1, MAP3K1, HPS5, MAPK9, SYN2, SDC2, PRDM1, AHI1, H2AX, CD300C, ZSCAN2, CYRIB, NAB2, DEPDC1, CTNS, SNX19, PDXK, IFNAR2, ECM1, SCARB2, PIP4K2A, METTL9, TNFRSF14, JUND, ATP8B1, ACP6, PENK, HK3, NDEL1, OXCT1, MID1, USP46, CRTAP, ULK1, CD44, SNX11, ITGA4, NEU1, LIMK1, LMNB1, PWWP2B, KCNK13, ZNF281, KRAS, CTSG, CX3CR1, AKAP13, EXTL2, PLD1, PCDH7, ADCY9, IVNS1ABP, KYNU, CDC42BPB, RGS2, COL6A1, BCAR3, TIMELESS, IQGAP1, SH3BGRL2, TLE6, BMP8A, TUBGCP3, IDH2, HSPA2, FOXO3, MAD1L1, FBP1, CYP1B1, ARHGAP26, PHF23, PIK3CB, KIF24, ANKRD46, RGL1, RPLP0, TARS3, SLC25A10, ST7, FARS2, IARS1, EGR2, NUP205, AGTRAP, CAPZB, MYOF, MORF4L2, SMARCD3, H4C2, NAPEPLD, PELI2, NCF4, EPDR1, CDC25C, AKIRIN1, MAD2L1, USP1, BAMBI, CHST12, GBE1, DMRT2, NME7, CTSK, CHD7, BMP2K, SPRED2, SLC9A1, RAPGEF1, EIF2B2, SPRY2, TSC22D4, NAP1L5, FOS, CAB39, UGT3A1, STEAP1, SGK1, SLC26A1, SMAD7, DSN1, ROPN1L, MND1, SORCS2, GAS7, GALNT6, CAPN3, TOB1, IL12RB1, ZFP36, PTTG1, NFE2, ASAP1, RNF24, SLC25A28, MRPS33, MXI1, CCL24, PMP22, SYPL1, SPP1, PDGFC, FAM117B, RAB8A, MYO1F, SLTM, PRKCA, MAP2K3, NFIL3, NASP, MYH9, IFI30, TNFAIP3, BCL6, PDSS2, PLCL2, FYB1, MMP14, MYL6B, DCLRE1B, PKDCC, DTL, P2RY2, RDH11, STXBP5, SCARB1, PHLDA1, ARL8B, PRAM1, CHLSN, CSNK1D, TOR1A, PDE7B, RABAC1, B4GALT5, PHLPP1, USP38, SIGLEC9, MCCC1, ATP6V0E1, RPS17, SLC29A3, KLHL2, RASA3, SLC9A7, SLC16A3, SLC22A4, DNAJC15, H3C11, NAP1L3, SNTB2, TMEM87B, PXK, PLEKHO1, PGCKA1, PYGL, ITM2B, FECH, NCF1, BCLAF1, ERLIN2, LYN, STK4, LYL1, KLF13, E2F7, PLAU, PAPSS1, HEBP1, PIK3R1, NPAS1, ACSL3, SNX29, PLOD3, SLC61A1, LAMP2, MAPKAPK2, LMNA, EFR3A, IFT56, ADORA2B, SPSB1, TSPYL5, ZBTB44, SLC44A1, FOXN2, TMBIM4, GCNT2, GAB3, MS4A3, TRIM45, LTB4R, TMEM38B, CYTH1, FBXO4, SPN, SLC20A1, ATP2B3, LPP, SNAI3, NCF2, CLIP2, TMEM44, SLC27A3, KLHL5, HECW2, PBX4, LGALS3, DAB2, RBM17, VCAN, CYCS, KIF17, ST3GAL6, NEK6, MYO5C, CXCL16, RBM47, PTPRF, RCBTB2, DCLRE1A, ENTPD1, AP3M2, MCCC2, ITGA5, CCL5, SH3KBP1, NAP1L4, TMEM120A, EEIG2, SRGAP1, IQSEC1, IFNGR1, BPNT2, DDX54, RAP1B, TGM2, SLC39A8, EIF3L, SIPA1L1, NPC1, CAPZA2, EZR

Column: 41587_2022_1551_MOESM3_ESM.xlsx-Table_S7-Unnamed_1
Caption: Strand-seq library preparation could represent a readout to allow functional characterization of SVs (Fig. **1**)  Supplementary Tables 1–17
Genes (49): MMP14, OCA2, TCF4, RAG2, MMP7, CTNNB1, ABCB1, TCF7, EDA, PPARD, GATA3, CD44, NT5E, CCL7, ACVRL1, HECA, CD1D, CTLA4, PLD1, VIM, PRL, STARD7, GLCE, CLDN2, ESR1, FST, SKP2, WWC1, STAT3, MYC, RB1, GLI2, MITF, PTGS2, CYLD, CEBPA, MYCBP, AR, CHGA, CCND1, HERC2, ELANE, SNAI2, BIRC5, JUN, DSG4, NCOA2, TCF3, NRCAM

Column: 41587_2022_1551_MOESM3_ESM.xlsx-Table_S7-Unnamed_2
Caption: Strand-seq library preparation could represent a readout to allow functional characterization of SVs (Fig. **1**)  Supplementary Tables 1–17
Genes (89): CTNNB1, WNT11, DVL1, FBXW11, LRP5, CCND2, AXIN1, FBXW2, GSK3B, LEF1, WNT4, GAPDH, TLE1, B2M, FZD2, CTBP1, TBXT, FZD1, SENP2, WNT7B, CCND3, DKK1, ACTB, KREMEN1, WNT2B, FSHB, GSK3A, FBXW4, FOSL1, BCL9, PORCN, WNT10A, FGF4, PPP2CA, WNT16, WNT1, APC, WNT5A, TCF7, DAAM1, WNT8A, CSNK2A1, PYGO1, DIXDC1, WNT6, WNT2, CSNK1G1, SFRP1, WNT5B, CSNK1A1, FZD6, CTNNBIP1, WNT9A, CXXC4, FOXN1, RPL13A, WNT3, RHOU, BTRC, FRAT1, CTBP2, WNT7A, WIF1, JUN, FZD3, CCN4, MYC, NHERF1, FZD4, TLE5, EP300, NLK, CCND1, WNT3A, PITX2, SFRP4, TLE2, FZD5, FRZB, DVL2, CSNK1D, TCF7L1, PPP2R1A, NKD1, SOX17, FZD8, HPRT1, FZD7, LRP6

Column: 41587_2022_1551_MOESM3_ESM.xlsx-Table_S7-Unnamed_3
Caption: Strand-seq library preparation could represent a readout to allow functional characterization of SVs (Fig. **1**)  Supplementary Tables 1–17
Genes (88): MSN, GPAM, RAB12, PDIA4, VCAM1, LIPC, MID1, CLDN2, MOAP1, FOXP1, ITGA3, ECH1, GLYAT, ANXA2, CLIC1, CHD1, KPNB1, NEO1, BAK1, ADH1C, G0S2, ASS1, CAP1, HMGA1, ACSM1, ANGPTL3, RAB19, EPHA7, GLDC, ANKRD1, SLC25A37, ITGB1, MAFF, ITGAV, NUCLEOLIN, PEA15, FAS, GSX2, PIK3R1, PPP1R10, MGST1, ARPC1B, NGF, FABP1, GCKR, ACOX1, DGAT2, CEBPA, CXCL10, VIM, EGR1, CTCF, LIPA, PKLR, OTC, GCDH, TPM2, TJP3, CROT, SMURF2, ACVR1, INPP5K, GPC6, ANGPTL4, HSPA5, CYP4A11, CAPN2, HBEGF, RTN4, DNM3, FN1, MRPL38, CDH17, SPP1, RRAD, BNIP3, MMP7, TUBB6, ROBO1, TUBA1A, NFYB, KRT8, SCP2, CXCL3, CCN2, FASN, NFE2L2, EIF4A2

Column: 41587_2022_1551_MOESM3_ESM.xlsx-Table_S7-Unnamed_4
Caption: Strand-seq library preparation could represent a readout to allow functional characterization of SVs (Fig. **1**)  Supplementary Tables 1–17
Genes (260): NDUFS1, PIH1D2, NSUN2, PFN1, XYLT2, RCL1, ZNF362, RAI14, MMP23B, EIF3B, PDIA2, SUGP2, RBBP7, CDK16, AK3, FGF14, PTK7, YTHDF2, CRK, TRPC4AP, PLCD1, NPM1, ZDHHC14, HPCA, ABTB2, SPG21, PGRMC2, TFAP2C, TBX2, ZNF367, XRN2, FOXA2, DBP, HNRNPD, PIP4K2B, MICAL2, PTCHD4, WNT1, DIAPH1, TSC22D4, NSF, UBXN10, NUCLEOLIN, PCYT2, CALM2, DAZL, ALDH1A2, PAX2, BCL11B, PICALM, LAMB1, ELOVL6, KPNB1, EBAG9, ARL3, KANSL3, SEC61A1, HOXB9, CRABP2, STARD13, ISL1, SUN2, SYT7, ANAPC10, VAX1, RPS6KA3, NKX2-8, SNX5, SALL1, DAZAP1, PER1, KDM3A, AMMECR1L, SNAP25, SHKBP1, PDGFB, WEE1, BCKDHA, CCER1, RTBDN, PES1, TCOF1, PITX3, PRKAG2, SEZ6L2, EXOSC5, RBM24, AJUBA, HOXC4, DLGAP4, OR2L13, TSEN2, UBE2D3, PTF1A, NUTF2, GRIN2B, CYP2D6, MEX3B, EPHA2, CELF4, SIX1, CALM3, DNAJC11, MMP11, CATSPER2, ACVR2A, PTOV1, H1-10, MYO19, C1orf21, ZNF771, ACY1, RND3, SCRT2, GTF2A1, HPCAL4, BZW2, CTIF, SLC25A33, IPO7, ETF1, HMGA1, SLC1A1, CAMKV, KCNH4, TGIF2, UBE2S, ASPNAT, HS3ST3B1, GFI1, IRX2, RANBP1, LRFN5, SERPINF1, PTMA, LRP8, PABPC1, TMEM43, IVNS1ABP, VAPA, NR1D1, NSMF, EGR3, IRF2BPL, ZNRF2, STAG2, KLF10, PCBP4, ZFP36L1, KLRD1, FCHSD2, SCML2, HNRNPDL, SDK1, ANKS1A, EWSR1, ZNF574, EEF1B2, NEUROG3, ATPSCKMT, HSF4, STMN1, APLN, FXR2, ST3GAL2, ENPP6, NKAPD1, TFAP4, PITPNA, ENOPH1, ABCE1, TXLNG, RNF125, PARP6, CCT5, PPP1R9B, EPS8, ILF3, SYT12, KICS2, BHLHE41, SIX5, SNRNP70, SPOP, CA10, PHF7, HOXA9, INSM1, ZFP1, DYM, ID1, CEBPA, TNPO2, CCND1, HENMT1, WWC1, ALOXE3, SOCS3, CREBZF, SMAD7, KCNH2, EIF5A, KLF13, CRMP1, RNF146, SDHB, CPNE5, PPARGC1B, VEGFA, TAF11, PAIP2, JPT1, SEMA7A, NFATC4, TRMT2A, SPAG9, ANKZF1, CNBP, SOX4, NEUROD1, SLC25A5, ZNF800, RORC, GIT1, ARF6, PIGW, TGIF1, SERBP1, PLXNC1, ELAVL3, BAP1, ANKMY2, FAM117B, RIMKLA, KLHL35, TMEM248, NR2E1, ASCL2, ATOSB, PDP2, SOX12, TMEM132E, AHCTF1, RPS19, KIT, ASCL1, CEP95, G6PC3, DLL4, HNRNPR, NADK2, TRIM8, NTN3, CSRP3, ZDHHC5, OSBPL10, CXCL14, RAPGEF6, TRIB1, SRF

Column: 41587_2022_1551_MOESM3_ESM.xlsx-Table_S7-Unnamed_5
Caption: Strand-seq library preparation could represent a readout to allow functional characterization of SVs (Fig. **1**)  Supplementary Tables 1–17
Genes (249): BCL7C, RUNX2, PABPC1, MON1A, TAFA4, USP15, SNX5, BMP4, SLC43A1, SLC12A5, ZBTB49, KICS2, PDIA2, TGFB2, PER1, SNCAIP, TESK2, P3H4, CCDC191, UBIAD1, BCAS3, STXBP2, RTN4RL2, ELAVL3, USP34, MAP7, NOL4L, RFX5, GPS1, GIT1, KDM3A, POLR1G, PITX3, TIMM8A, PRPS1, RPS6KA5, SLC6A15, CGREF1, KLHL28, IGSF22, TRMT2A, GPC3, CYP2D6, PUS1, BOK, COL2A1, OPRD1, TIMM10, MRPL40, TIMM9, UBXN10, GPRC5C, EWSR1, ZNF771, GADD45G, SUCLG2, KANSL1L, MIA2, HOXB5, MTHFD1, RSPO2, FKBP10, ATAD3B, DCTPP1, HHIP, SLC49A4, IPO13, CTIF, NTN3, FOXO3, FGF14, LYAR, LZTS2, EEF1B2, C2CD4A, SERBP1, DCAF11, ESRP2, ASXL1, G6PC3, ENO3, FGF6, CAMKV, HOXA11, CDC14A, U2AF2, SCRT2, CSK, SYNCRIP, ETV1, TMEM108, PDIA4, UBR5, NEUROD1, ETV4, HNRNPDL, NR6A1, NDUFS1, IPO7, RCOR2, DIAPH1, GJA1, PTGR3, KCNH4, ABCA1, HIRA, POGK, CA14, ARMC6, FLT3, OSR1, MANF, PPARGC1B, RANBP1, IVNS1ABP, NOP56, ILF3, HSPBAP1, TRIB1, MPP3, DAZL, AGO2, SRP72, HOXB7, POU3F2, KCMF1, DIABLO, RFX4, DNAJB5, ZHX2, SYT3, MNT, EPB41, EFNB1, PPRC1, ATG5, RAB3IL1, TCOF1, PAICS, ZBTB10, TOP1, CLUH, PTGES2, SUGP2, SATB2, QTRT2, PPAT, RORC, SMC3, LRP8, NRAS, CEBPA, UBE2B, ZC3H10, RPS19, RCL1, EIF4E, FKBP11, AMPD2, HNRNPA1, MYCL, ATOH8, ACY1, KIAA0586, UBA1, APOA5, ZNF565, TCERG1, DCAF13, ARL3, ESRRA, CHD4, QTRT1, GPM6B, CLN3, SLC25A32, UBR4, PRDX4, PFN1, TUBA4A, PPP1R9B, NUDC, NRIP3, SLC1A7, TET2, WIPI1, PRMT1, KRTCAP2, ATF7IP, KCNN4, PRR7, ENOPH1, SLC17A9, TFRC, TRIM46, HSPA9, KMT2A, HOXC11, LIN28A, RAI14, CRMP1, GCSH, ODC1, KCTD15, NUCLEOLIN, MAT2A, CBX5, CSDE1, IFRD2, SIGMAR1, TOGARAM1, SDC1, NOP58, BHLHA15, DYM, MEOX2, CHRM1, FOXJ3, PSME3, IQGAP2, KCNQ5, MXD4, YEATS2, ATAD3A, BEND4, REXO2, HNRNPH3, STMN1, RAMP2, ADAMTS17, LAP3, SFXN2, PCDHA10, PTMA, NPM1, ADAMTS19, H3-3A, HMGA1, IGF2BP1, METAP1D, SMAD2, CNNM1, DAZAP1, PA2G4, HOXA3, FOXD3, TFAP4, CAD, RHEBL1

Column: 41587_2022_1551_MOESM3_ESM.xlsx-Table_S7-Unnamed_6
Caption: Strand-seq library preparation could represent a readout to allow functional characterization of SVs (Fig. **1**)  Supplementary Tables 1–17
Genes (294): TGFB3, PTPN5, TGFBR1, IGF1R, NGFR, FLNA, GRB2, IL1R1, GADD45B, MAP3K6, TGFB1, RPS6KA1, EFNA1, ANGPT2, RASGRP2, MAP3K13, MAPK3, RASGRF1, PLA2G4A, ELK4, MAP3K3, PRKCA, HRAS, JUN, HSPA2, NTRK2, EPHA2, MAPK13, PTPRR, FLT3LG, CACNA2D4, FLT3, ECSIT, MAPK7, INSR, CACNB1, CACNA2D1, ERBB2, FGF19, FGF7, CACNB2, CASP3, IKBKG, FGF1, PPP3R1, RRAS, MRAS, MAP3K14, RAC1, MAP2K5, MAPK9, FGFR3, PPM1B, MAPK11, DUSP5, CACNG7, DUSP10, FGFR4, TAB1, MAPK14, MAP3K20, CDC25B, ERBB4, FGF17, IL1RAP, FGF10, RAP1A, PRKACB, PLA2G4B, EGF, JUND, MAP3K8, MAP2K1, CSF1R, FGF20, NFKB2, PPP3CB, STK4, MAPK8IP3, ARRB2, NFKB1, FGFR1, PRKACA, MKNK1, MYD88, BDNF, PDGFRB, IRAK4, PRKCG, CACNG4, HSPA6, CACNG6, AKT2, TRAF2, FLNC, RPS6KA2, NLK, FGF23, IGF2, ATF2, MAP4K4, CACNG3, PPP3R2, MAP2K3, PRKCB, RPS6KA6, MYC, MAPK10, CACNA2D2, IKBKB, PDGFC, PDGFB, PLA2G4E, RAC2, DUSP6, ANGPT1, EFNA4, TAOK3, FGF22, PTPN7, RAPGEF2, MAPK8IP2, NF1, TRAF6, FGF6, RPS6KA3, HGF, RPS6KA4, IL1B, GNG12, MECOM, MAP4K1, RASA2, TAOK1, MAPK1, KIT, CRK, FAS, EFNA5, MAP3K4, SRF, DUSP1, KRAS, ARAF, FGF8, FLNB, AKT3, RELA, MAPKAPK5, FASLG, HSPA1A, CACNA1H, CSF1, MAPKAPK2, CACNG1, NTF4, MAP2K4, IL1A, DUSP16, DUSP9, RELB, PDGFD, RAF1, FGF18, MAP4K3, RRAS2, HSPA1B, CACNG5, MAP2K7, PPP5C, VEGFB, TGFB2, MAP3K2, GNA12, FGF16, CACNA1D, RASGRP1, ERBB3, PAK2, FGF2, DUSP3, MAP3K7, AKT1, TAOK2, MAP3K1, TNF, MAPKAPK3, FOS, HSPA8, CACNB4, FLT1, FGF9, PDGFRA, NRAS, BRAF, HSPA1L, EFNA2, FGF4, IRAK1, MAP4K2, MAP3K5, CACNA1G, DUSP7, VEGFC, SOS2, JMJD7-PLA2G4B, INS, PLA2G4F, MAP2K2, TNFRSF1A, CACNA2D3, CACNA1I, ELK1, PPP3CA, IGF1, MAP2K6, VEGFA, EGFR, FGF3, CACNA1C, CACNA1B, CACNG2, CACNB3, DUSP4, DAXX, TAB2, CHUK, CACNG8, RASA1, RASGRP4, NR4A1, LAMTOR3, DUSP8, NTF3, EREG, TGFA, TEK, SOS1, MAPK8IP1, GADD45G, NFATC1, PPM1A, MEF2C, TP53, NTRK1, AREG, PLA2G4D, RAP1B, DUSP2, RASGRP3, VEGFD, CACNA1S, MAPK8, PDGFA, HSPB1, ARRB1, RPS6KA5, DDIT3, GADD45A, PAK1, STK3, CACNA1E, RAC3, MAP3K11, MAPT, EFNA3, CRKL, KDR, PRKACG, TGFBR2, MKNK2, STMN1, PLA2G4C, TRADD, KITLG, ATF4, PPP3CC, FGF5, RASGRF2, ANGPT4, FLT4, FGF21, NGF, CD14, MAPK12, MAP3K12, FGFR2, MAX, CDC42, PGF, NFATC3, CACNA1A, CACNA1F, MET

Column: 41587_2022_1551_MOESM3_ESM.xlsx-Table_S11a-Unnamed_11
Caption: Strand-seq library preparation could represent a readout to allow functional characterization of SVs (Fig. **1**)  Supplementary Tables 1–17
Genes (7): METTL9, RMND5A, CD8B, ETV5, BCL11B, OTOA, BCOR

Column: 41587_2022_1551_MOESM3_ESM.xlsx-Table_S11c-Unnamed_11
Caption: Strand-seq library preparation could represent a readout to allow functional characterization of SVs (Fig. **1**)  Supplementary Tables 1–17
Genes (11): NHS, GFOD1, PLCB1, ADAMTSL3, IQSEC2, AMMECR1, ARMC2, XPO7, MID1, NTRK3, AGO2

Column: 41587_2022_1551_MOESM3_ESM.xlsx-Table_S14-Table_S14_List_of_oligonucleotide-conjugated_antibodies_used_for_CITE-seq
Caption: Strand-seq library preparation could represent a readout to allow functional characterization of SVs (Fig. **1**)  Supplementary Tables 1–17
Genes (52): FCER2, CD24, CD244, CCR7, NT5E, ITGB1, CD28, CD38, PDCD1, CD2, SPN, NCAM1, CD44, SELL, CD19, CD70, SLAMF1, KLRB1, TNFRSF18, TNFRSF9, PTPRC, LAG3, KLRG1, CD47, CXCR4, CD274, CCR4, ITGAE, CD86, TNFRSF4, CD7, CR2, ICOS, CD5, CD27, PDCD1LG2, CD69, IL7R, CTLA4, FAS, CD48, CXCR3, CD22, ENTPD1, HAVCR2, CCR5, PECAM1, B3GAT1, CXCR5, TIGIT, CD4, MME

Column: 41587_2022_1551_MOESM3_ESM.xlsx-Table_S14-Unnamed_1
Caption: Strand-seq library preparation could represent a readout to allow functional characterization of SVs (Fig. **1**)  Supplementary Tables 1–17
Genes (16): PDCD1LG2, SLAMF1, TNFRSF18, CXCR3, CXCR4, CXCR5, IL7R, CCR7, ICOS, IL2RA, CD274, CCR5, CTLA4, LAG3, CD86, CCR4

Column: 41587_2022_1551_MOESM3_ESM.xlsx-Table_S14-Unnamed_2
Caption: Strand-seq library preparation could represent a readout to allow functional characterization of SVs (Fig. **1**)  Supplementary Tables 1–17
Genes (61): ITGB1, CCR5, CD244, PDCD1LG2, FCGR3A, ENTPD1, MME, CD47, NT5E, PDCD1, CD27, ITGAE, CD2, MS4A1, CD79B, CD7, CXCR5, TNFRSF4, KLRG1, CD24, CD5, CCR4, ITGAM, FCGR2A, CD3E, KLRB1, LAG3, PECAM1, HAVCR2, FCER2, CD274, CD4, CXCR3, CXCR4, NCAM1, TIGIT, B3GAT1, FAS, CTLA4, SELL, IL7R, PTPRC, CD70, CD86, CD38, CD44, TNFRSF18, CD28, CCR7, CD22, SPN, ICOS, TNFRSF9, CD69, CR2, CD48, CD19, CD8A, SLAMF1, ITGAX, IL2RA
